Paper: PMC7933079
Gene lists read by software from the paper's tables and supplementary files (Rummagene). Names were converted to human gene symbols, whatever the organism studied; row order is not kept.

Column: v1.xml-Table_1-Gene
Genes (16): AKT1, BAD, BDNF, CREB1, DIABLO, DVL1, DVL2, DVL3, FCSK, GAPDH, IRS2, MAP2K1, MAP2K2, MAPK1, MAPK3, SHH
